Paper: PMC5581723
Gene lists read by software from the paper's tables and supplementary files (Rummagene). Names were converted to human gene symbols, whatever the organism studied; row order is not kept.

Column: NIHMS853380-supplement-supp_table1.xlsx-Sheet1-ACMG_incidental_findings; NIHMS853380-supplement-Supplementary_Material_1_CLEAN.docx-4-Gene
Caption: by retrospective chart review and interview with the ordering medical geneticists and genetic counselors (**Supplementary Material 1**)
Genes (8): BRCA2, FBN1, LDLR, MYBPC3, MYH7, RET, SCN5A, TTN

Column: NIHMS853380-supplement-supp_table1.xlsx-Sheet1-V1-Gene
Genes (112): ACADS, ADAR, AHDC1, ALOXE3, ANKRD11, APC2, ARHGEF17, ARID1B, ATM, ATP2B3, ATRX, BMP4, CACNA1A, CCDC120, CCDC22, CDH15, CHD7, CHSY1, CLN6, CNTNAP2, COL1A1, COL4A1, COL5A1, COQ4, CTBP1, CYB5R3, CYP11A1, CYP1B1, DISP1, DMD, DNAJB6, DNMT1, DNMT3A, DOCK8, DPYD, DUOX2, EDN3, EHMT1, EIF2B5, FGD1, FGFR1, FHL1, FLG, FLNB, FOLR1, FOXG1, GABRA1, GABRB2, GALNS, GFM1, GJC2, GLI3, GNAO1, GRIN2B, HEXA, HNRNPK, IFT122, IMPDH1, KAT6B, KCNA1, KCNB1, KCNQ2, KCNT1, KDM5C, KIF1A, KMT2A, KMT2D, MBTPS1, MID1, MYBPC3, MYH7B, MYH9, NBAS, NGLY1, OCA2, OPHN1, PANK2, PGAP1, PHF6, PHGDH, PIK3CD, PKHD1, PLA2G6, POLR3B, PRRT2, PSAT1, PTPN11, SCN1A, SCN2A, SCYL1, SETX, SKI, SLC16A2, SLC17A5, SMAD6, SNX27, STIM1, STK11, STXBP1, TBC1D24, TBX1, TBX3, TCF12, TELO2, TNNT2, TRMU, TUBA1A, UBE3A, UBE3B, UPB1, WAC, ZNF81

Column: NIHMS853380-supplement-supp_table1.xlsx-Sheet1-V2-Gene
Genes (68): ACAN, ACO2, ADAR, ALG13, ATP8A1, BRCA2, CACNA1H, CGNL1, COG5, COQ4, DIS3L2, DPYD, DYRK1A, EFTUD2, EIF2B5, ELAC2, FGFR3, FUZ, GALNS, GAMT, GJB3, HEPACAM, IFT122, INSR, KDM6B, KIF1A, KIRREL3, LAMA1, LDLR, MEFV, MYBPC3, MYO1A, NBAS, NEBL, NGLY1, NLGN4X, PANK2, PCSK6, PDE6B, PDHA1, PGAP1, PHGDH, PIEZO2, PKHD1, PLA2G6, POLR3B, PTPRD, RAG1, RET, ROR2, RYR1, SCN2A, SCN5A, SEPTIN6, SERPINC1, SETX, SLU7, SMAD6, SNX27, SPAST, SRP72, TBC1D24, TBX6, TELO2, TTN, VAMP2, VPS13B, ZIC3

Column: NIHMS853380-supplement-supp_table1.xlsx-Sheet1-V3-Gene
Genes (23): AKR1C4, CCT6B, CHRNG, FBN1, GCDH, GLE1, IL2RG, LAMA1, MMP8, MYBPC3, MYH7, PCSK6, PDE11A, PIK3R1, PSAT1, RARS2, SLC2A1, SLC9A6, TBX1, TCAP, TLL1, TLR1, WNT10A

Column: NIHMS853380-supplement-supp_table1.xlsx-Sheet1-V4-Gene
Genes (8): CAP2, GLE1, HDAC6, NAGA, P2RX5, PIF1, PTCH1, SUFU

Column: nihms853380.nxml--Gene
Caption: (43%) definitively diagnosed (Table 2). There were multiple reasons for changing the case-level classification (**Table 3**)  Reasons for Changing the DiagnosisHEXA / VPS13BPANK2UPB1 / GAMTDPYDDMDSCYL1UBE3BGRIN2BATP2B3 / LAMA1ARID1B / FGFR3CTBP1CYB5R3GABRB2GALNS / SUFUTELO2COQ4SNX27ATMPGAP1DNMT3APOLR3B
Genes (58): ADAR, AHDC1, ANKRD11, ARID1B, ATM, CHD7, COL1A1, COL4A1, COQ4, CTBP1, CYB5R3, CYP11A1, DNMT3A, EIF2B5, FGD1, FGFR1, FHL1, FLG, FOXG1, GABRA1, GABRB2, GNAO1, GRIN2B, HNRNPK, KAT6B, KCNB1, KCNQ2, KCNT1, KMT2A, KMT2D, NBAS, NGLY1, OCA2, OPHN1, PANK2, PGAP1, PHF6, PHGDH, PIK3CD, PKHD1, PLA2G6, POLR3B, PTPN11, SCN1A, SCYL1, SLC16A2, SNX27, STXBP1, TBC1D24, TBX1, TBX3, TELO2, TNNT2, TRMU, TUBA1A, UBE3A, UBE3B, WAC

Column: nihms853380.nxml--Gene_s
Genes (16): ATM, COQ4, CTBP1, CYB5R3, DMD, DNMT3A, DPYD, GABRB2, GRIN2B, PANK2, PGAP1, POLR3B, SCYL1, SNX27, TELO2, UBE3B
